Paper: PMC11106245
Gene lists read by software from the paper's tables and supplementary files (Rummagene). Names were converted to human gene symbols, whatever the organism studied; row order is not kept.

Column: 41467_2024_Article_48602.nxml-Table_1-Analyte
Genes (20): APLP1, CCL20, CD6, CDCP1, CNTN2, COL4A1, CXCL13, CXCL9, FLRT2, GFAP, IL12B, MOG, NEFL, PRTG, SERPINA9, SPP1, TNFRSF10A, TNFRSF11B, TNFSF13B, VCAN

Column: 41467_2024_48602_MOESM3_ESM.xlsx-Fig_1-Unnamed_0; 41467_2024_48602_MOESM3_ESM.xlsx-Fig_2a-Unnamed_0; 41467_2024_48602_MOESM3_ESM.xlsx-Fig_2b-Unnamed_0; 41467_2024_48602_MOESM3_ESM.xlsx-Fig_3-Unnamed_0
Genes (19): APLP1, CCL20, CD6, CDCP1, CNTN2, COL4A1, CXCL13, CXCL9, FLRT2, IL12B, MOG, NEFL, PRTG, SERPINA9, SPP1, TNFRSF10A, TNFRSF11B, TNFSF13B, VCAN
